Gene lists read by software from the paper's tables and supplementary files (Rummagene). Names were converted to human gene symbols, whatever the organism studied; row order is not kept.

Genes (1329): AAK1 ABCC3 ABCC4 ABCF1 ABHD4 ABO ACAP1 ACAP2 ACOT7 ACRBP ACSL1 ACTB ACTG1 ADA2 ADAM17 ADCY3 ADCY7 ADD3 ADGRE5 ADI1 ADIPOR1 ADRA2A AFF4 AGPAT1 AHNAK AIF1 AKAP13 AKAP19 AKNA AKR1A1 ALOX12 AMT ANAPC16 ANK1 ANKHD1 ANKRD12 ANKRD33B ANKRD44 ANKRD9 ANO6 ANP32E ANXA1 ANXA2 ANXA3 ANXA6 AOAH AP2M1 APBB1IP APLP2 APOBEC3A APRT AQP10 AQP9 ARAP2 ARF1 ARF6 ARG2 ARGLU1 ARHGAP10 ARHGAP18 ARHGAP25 ARHGAP26 ARHGAP30 ARHGAP4 ARHGAP6 ARHGAP9 ARHGDIA ARHGEF1 ARHGEF12 ARID1A ARID5B ARL4A ARL4C ARL5B ARL6IP5 ARMCX6 ARPC1B ARPC5 ARRB2 ASAH1 ASAP2 ASH1L ATF3 ATM ATP1A1 ATP1B3 ATP2A3 ATP2B1 ATP2C1 ATP5F1D ATP5MC2 ATP5MC3 ATP5ME ATP5PD ATP5PO ATP6AP2 ATP6V0B ATP6V1F AURKAIP1 B2M BANK1 BAX BAZ1A BBLN BBX BCAS2 BCL11B BCL2A1 BCL2L1 BCL6 BCLAF1 BCR BEND2 BEX3 BEX4 BHLHE40 BIN2 BIRC3 BLTP1 BNIP3 BOD1L1 BRD2 BRD4 BRI3 BST2 BTF3 BTG1 BTG2 BUD31 C12orf75 C12orf76 C19orf33 C19orf53 C1orf198 C1orf56 C5AR1 C9orf72 C9orf78 CA2 CABP5 CALD1 CALM3 CALR CAMTA1 CANX CAPN1 CARD19 CASP1 CASP4 CASS4 CAST CAVIN2 CCDC59 CCDC88B CCDC92 CCL3 CCL3L1 CCL4 CCL4L2 CCL5 CCND3 CCNL1 CD151 CD2 CD226 CD247 CD37 CD3D CD3E CD3G CD4 CD44 CD48 CD52 CD53 CD55 CD58 CD69 CD74 CD83 CD9 CD99 CDC14B CDC42EP3 CDC42SE1 CDIP1 CDK2AP1 CDKN1B CDKN2D CDV3 CEBPB CEBPZ CELF1 CELF2 CENPT CFD CFL1 CFLAR CFP CHCHD10 CHCHD2 CHD1 CHD2 CHD4 CHMP1B CHMP4B CHMP6 CIB1 CLCN3 CLDN5 CLEC12A CLEC1B CLEC2B CLEC2D CLEC2L CLEC7A CLIC4 CLIP2 CLK1 CLU CMTM5 CNBP CNN2 CNST COMMD6 COMMD7 COPB1 COPS9 COPZ1 COQ4 CORO1A COX14 COX4I1 COX6C COX7A2 COX7B COX7C CRAT CREBRF CRIP1 CRYBG1 CSDE1 CSF3R CSGALNACT2 CSRNP1 CSTA CSTB CTDSPL CTNNAL1 CTSA CTSB CTSC CTSH CTSS CTSZ CTTN CXCL5 CXCL8 CXCR4 CYB5D2 CYB5R1 CYBA CYBB CYCS CYLD CYREN CYRIB CYTH1 CYTH4 CYTIP DAAM1 DAB2 DAPP1 DAZAP2 DBI DCAF12 DCLRE1A DCXR DDIT3 DDT DDX17 DDX18 DDX21 DDX24 DDX3X DDX46 DDX5 DDX6 DDX60L DEK DERA DGKZ DIPK1B DMTN DMXL2 DNAAF3 DNAJA1 DNAJA2 DNAJB1 DNAJC3 DNAJC4 DNM2 DNTTIP2 DOCK11 DOCK2 DOCK8 DUSP1 DUSP19 DUSP2 DUSP6 DYNC1H1 DYNLL1 DYNLT1 EDF1 EEF1A1 EEF1B2 EEF1D EEF1G EEF2 EFHC2 EFHD2 EGR1 EHBP1L1 EHD3 EIF1AX EIF2AK1 EIF2S2 EIF2S3 EIF3A EIF3D EIF3E EIF3F EIF3G EIF3H EIF3K EIF4A1 EIF4A3 EIF4B ELOVL7 EML4 ENDOD1 ENKUR ENO2 ENTREP3 EP300 ESAM ETF1 ETFA ETS1 EVA1B EVI2A EVI2B EZR F13A1 F2R F2RL3 FAH FAM107B FAM133B FAM174C FAM177A1 FAU FAXDC2 FBXL5 FCGR3A FCN1 FERMT3 FGD3 FGL2 FGR FHL1 FHL2 FKBP1A FKBP1B FKBP8 FLNA FLT3LG FMNL1 FNBP1 FOS FOSB FOXN3 FOXP1 FPR1 FSTL1 FTH1 FUS GADD45A GADD45B GAPDH GAS2L1 GAS7 GATA1 GBP2 GCA GCH1 GET1 GFI1B GIMAP1 GIMAP4 GIMAP7 GLA GLG1 GLIPR1 GLIPR2 GLRX GLS GMPR GNAS GNAZ GNB2 GNB5 GNG11 GNG2 GNG5 GNS GP1BA GP1BB GP6 GP9 GPBP1 GPCPD1 GPR65 GPX4 GRAP2 GRHL1 GRINA GRK5 GRN GSN GSTK1 GSTM3 GSTM4 GSTO1 GSTP1 GTF3A GUCY1A1 GUCY1B1 GZMM H1-2 H2AC6 H2AJ H2AZ2 H2BC11 H3-3A H3C10 H4C3 HACD1 HACD4 HBA1 HBQ1 HCK HCLS1 HCST HEBP2 HECA HEMGN HERPUD1 HGD HIF1A HIGD2A HINT1 HLA-DPB1 HLA-DQB1 HLA-DRA HLA-DRB1 HLA-F HLTF HM13 HMG20B HMGB1 HMGN3 HNRNPA0 HNRNPA3 HNRNPC HNRNPD HNRNPDL HNRNPH1 HNRNPM HNRNPU HOMER2 HPCAL1 HSP90AA1 HSP90AB1 HSP90B1 HSPA1A HSPA5 HSPA8 HSPA9 HSPD1 HSPE1 ICAM3 IER2 IER3 IER5 IFI27 IFI27L2 IFI30 IFNGR1 IFNGR2 IGF2BP2 IGF2BP3 IGSF6 IK IKBKG IKZF1 IL10RA IL10RB IL17RA IL1B IL1RN IL2RG IL32 IL6R IL7R ILK INAFM2 INF2 INKA1 IQGAP1 IRF1 IRF3 ISCA1 ISG15 ISG20 ITGA2B ITGA4 ITGAL ITGAX ITGB2 ITGB3 ITGB5 ITSN2 JAM3 JAML JMJD1C JPT1 JUN JUNB JUND KCTD12 KDM6B KHDRBS1 KIF2A KIF5B KIFC3 KLF10 KLF13 KLF2 KLF6 KLHL24 KMT2A KMT2E KRTCAP2 KTN1 LAMTOR1 LAMTOR4 LAPTM4B LAPTM5 LAT LBH LCK LCN2 LCP1 LCP2 LDHA LDLRAP1 LEPROT LEPROTL1 LFNG LGALS1 LGALS12 LGALS9 LGALSL LILRA5 LILRB1 LILRB2 LIMD2 LIME1 LIMS1 LIPA LITAF LMAN2 LMNA LRCH4 LRP1 LRP10 LRPAP1 LRRC25 LRRFIP1 LRRK2 LSMEM1 LSP1 LTB LTBP1 LUC7L3 LXN LY6E LY6G6F LYL1 LYST LYZ MACIR MAFB MAFG MAGED2 MAP1A MAP3K1 MAP3K2 MAP3K3 MAP3K7CL MAP4K4 MARCKS MAST4 MAX MCL1 MCUB MCUR1 MDH2 MEIS1 METRNL METTL22 MFAP3L MGAT1 MGAT4A MGAT4B MGLL MGST3 MICOS10 MIDN MIER1 MIF MIF4GD MINDY1 MINK1 MIS18BP1 MLC1 MLH3 MMD MMRN1 MNDA MOB3C MORF4L1 MPC1 MPEG1 MPHOSPH8 MPIG6B MPP1 MPST MRPL33 MRPL41 MRPL54 MS4A6A MS4A7 MSANTD3 MT-ND3 MTFR1L MTHFD2L MTPN MTURN MX1 MX2 MYADM MYH9 MYL12A MYL6 MYL6B MYL9 MYLK MYO1F MYO1G MZT2B N4BP2L2 NAA38 NAAA NABP1 NACA NAGK NAIP NAMPT NAP1L1 NCF1 NCF2 NCK2 NCKAP1 NCKAP1L NCOA4 NCOR2 NDUFA12 NDUFA13 NDUFA2 NDUFA3 NDUFAF3 NDUFB11 NDUFB2 NDUFB8 NDUFS6 NDUFS7 NECAP2 NEXN NFE2L2 NFKB1 NFKB2 NFKBIA NFKBIZ NIBAN1 NIPBL NKIRAS2 NKTR NLRC5 NLRP1 NME2 NME4 NOL7 NOP53 NOTCH2 NPC2 NPM1 NPRL3 NR3C1 NRBF2 NREP NRGN NSA2 NSD3 NT5C3A NT5M NUCB1 NUCLEOLIN NUFIP2 NUMB OAZ1 ODC1 OGFRL1 OPHN1 OSER1 OST4 P2RX1 PABPC1 PABPC4 PAG1 PAK2 PAPOLA PARK7 PARP14 PARP8 PARVB PAXX PBX1 PCBP2 PCDH9 PCF11 PCSK6 PCTP PDCD4 PDCD5 PDCD6IP PDE4B PDE5A PDGFA PDGFC PDK2 PDLIM1 PDZK1IP1 PEAR1 PF4 PF4V1 PFDN5 PGAM1 PGLS PGRMC1 PHF3 PHIP PIAS1 PIK3AP1 PIK3IP1 PIK3R1 PIM3 PIP4P2 PITPNM2 PJA2 PKHD1L1 PKIG PKM PLA2G12A PLAAT1 PLAAT4 PLAC8 PLAUR PLCB2 PLCG2 PLEC PLEKHO1 PLK3 PLOD2 PLP2 PLSCR1 PMAIP1 PNISR PNMA1 PNPLA8 PNRC1 POLE4 POLR2L POU2F2 PPA1 PPBP PPCS PPDPF PPIA PPIB PPIG PPP1CB PPP1R10 PPP1R14A PPP1R15A PPP1R15B PPP1R2 PPP1R7 PPP2R5C PPT1 PRDX1 PRDX6 PRELID1 PREX1 PRKAG2 PRKAR1B PRKAR2B PRNP PROS1 PRPF38B PRPF40A PRR13 PRRC2C PRSS57 PRTFDC1 PRUNE1 PSEN1 PSENEN PSMA4 PSMA7 PSMB1 PSMB9 PSMD4 PSMD8 PSME1 PSME2 PSTPIP1 PTBP3 PTCRA PTGER4 PTGIR PTGS1 PTK2 PTPN2 PTPRC PTPRE PTPRJ PURB PVALB PYCARD PYCR2 QKI RAB10 RAB11A RAB11B RAB11FIP1 RAB13 RAB1B RAB27B RAB32 RAB37 RAB4A RAB5IF RAB7A RAB8B RAC2 RACK1 RALGDS RAN RANBP2 RAP1B RAP2C RARA RASGEF1B RASGRP2 RASSF2 RASSF3 RASSF5 RBBP6 RBCK1 RBL2 RBM25 RBM3 RBM39 RBM5 RBM8A RBMX RBPJ RCAN3 RCSD1 RDH11 REEP5 REL RELT RESF1 REST REX1BD RGS10 RGS18 RGS19 RGS2 RGS6 RHD RHEB RHOC RIOK3 RNASET2 RNF11 RNF13 RNF145 RNF149 RNF213 RNMT RORA RPL10 RPL10A RPL11 RPL12 RPL13 RPL13A RPL14 RPL15 RPL17 RPL18 RPL18A RPL19 RPL21 RPL22 RPL23 RPL23A RPL24 RPL26 RPL27 RPL27A RPL28 RPL29 RPL3 RPL30 RPL31 RPL32 RPL34 RPL35 RPL35A RPL36 RPL36A RPL36AL RPL37 RPL37A RPL38 RPL39 RPL41 RPL5 RPL6 RPL7 RPL7A RPL8 RPL9 RPLP0 RPLP1 RPLP2 RPN1 RPS10 RPS11 RPS12 RPS13 RPS14 RPS15 RPS15A RPS16 RPS17 RPS18 RPS19 RPS2 RPS20 RPS21 RPS23 RPS24 RPS25 RPS26 RPS27 RPS27A RPS28 RPS29 RPS3 RPS3A RPS4X RPS5 RPS6 RPS7 RPS8 RPS9 RPSA RRBP1 RSL1D1 RSL24D1 RSRC2 RSRP1 RSU1 RTRAF RUFY1 RUNX3 RXRA S100A10 S100A11 S100A4 S100A6 S1PR4 SAMD14 SAMD9 SAMHD1 SAMSN1 SARAF SASH3 SAT2 SAXO6 SBDS SCAF11 SCIMP SCN1B SCO2 SEC11C SEC62 SELENON SELENOS SELL SELP SELPLG SEPTIN4 SEPTIN9 SERBP1 SERF2 SERPINA1 SERPINB6 SERPINB9 SERPINE1 SERTAD1 SETX SF1 SF3B1 SF3B5 SFPQ SFSWAP SGK1 SH3BGRL SH3BGRL2 SH3BGRL3 SH3BP1 SH3GLB1 SH3KBP1 SIGIRR SIPA1 SKAP1 SKIL SLA2 SLC10A3 SLC15A3 SLC25A5 SLC25A6 SLC2A6 SLC35D2 SLC39A3 SLC40A1 SLC44A2 SLC6A4 SLC7A7 SLFN14 SLFN5 SLIRP SLMAP SMAD7 SMAP1 SMAP2 SMCHD1 SMG1 SMIM1 SMIM24 SMIM3 SMIM5 SMOX SNAP23 SNCA SNN SNRK SNRPD2 SNRPF SNRPG SNRPN SNU13 SNX10 SNX3 SOCS3 SON SORL1 SP100 SP110 SPAG9 SPARC SPCS1 SPCS3 SPG11 SPI1 SPINT2 SPNS1 SPOCK2 SPTAN1 SPTY2D1 SPX SQOR SRRM1 SRRM2 SRSF2 SRSF3 SRSF5 SRSF7 SSB SSBP2 SSR2 SSU72 SSX2IP ST3GAL3 ST3GAL4 STK10 STK17A STK17B STMP1 STOM STON2 SUCNR1 SUN2 SVIP SWI5 SYAP1 SYF2 SYNE2 SYTL4 TACC3 TADA3 TAF10 TAGAP TAGLN2 TAL1 TALDO1 TANK TAPBP TAX1BP3 TBC1D10C TBCA TBXA2R TCEA1 TCEAL3 TCEAL9 TCF25 TCIRG1 TDRP TECPR2 TES TET2 TFPI TGFB1 TGFB1I1 TGOLN2 THBS1 THRAP3 TIMP1 TIMP2 TKT TLE4 TLE5 TLK1 TLN1 TLR2 TLR4 TMBIM1 TMEM106C TMEM123 TMEM140 TMEM154 TMEM158 TMEM185A TMEM243 TMEM258 TMEM40 TMEM50A TMEM64 TMEM91 TMPO TMSB10 TMSB4X TNFAIP2 TNFAIP3 TNFAIP6 TNFRSF14 TNFRSF1B TNFSF4 TNIP1 TNNC2 TNRC6B TOB1 TOMM20 TOMM6 TOMM7 TPM1 TPM4 TPR TPST2 TPT1 TRA2B TRAF3IP3 TRAPPC1 TRAPPC2L TRAPPC3L TRAPPC9 TREM1 TREML1 TRIM22 TRIM38 TRIM58 TRIR TRMT112 TSC22D1 TSPAN13 TSPAN18 TSPAN33 TSPAN9 TSPO TST TTC39B TTC39C TTC7B TUBA1C TUBA4A TUBA8 TUBB1 TUFM TUT7 TXNIP TYROBP U2SURP UBA52 UBALD2 UBB UBE2B UBE2D1 UBE2D3 UBE2E3 UBL4A UBR2 UBXN1 UBXN2A UPP1 UQCR10 UQCRB UQCRFS1 UQCRH UQCRQ USP15 USP16 USP3 USP8 UTRN UXT VAMP2 VAMP5 VAMP7 VCL VDAC3 VGLL4 VIM VKORC1L1 VMP1 VPS13C VSIR WAC WAPL WARS1 WAS WBP1 WBP2 WDR1 WDR44 WNK1 WSB1 XAF1 XBP1 XIAP XK XPNPEP1 XRCC5 XRN1 XRN2 YBX3 YIF1B YME1L1 YTHDC1 YWHAB YWHAH YWHAZ ZBTB7A ZC3H12A ZC3HAV1 ZCCHC17 ZFAND5 ZFC3H1 ZFP36 ZFP36L1 ZFP36L2 ZFYVE16 ZNF106 ZNF185 ZNF207 ZNF217 ZNF267 ZNF385D ZNF394 ZNF800 ZNFX1 ZRANB2 ZYX
Column: pnas.2221007120.sd02.xlsx-Progenitors-Unnamed_0
Caption: Dataset S02 (XLSX)  Click here for additional data file

Genes (1600): AAK1 ABCB1 ABHD14B ABHD17A ABHD2 ABI1 ABTB1 ACAP1 ACER3 ACOT9 ACOX1 ACSL1 ACSL4 ACTB ACTN1 ACTR1B ACTR2 ACTR3 ADA2 ADAM10 ADAM12 ADAM17 ADAP1 ADAP2 ADGRE2 ADM ADRB2 AGFG1 AGPAT3 AHI1 AIF1 AIMP1 AKIRIN1 ALDH2 ALDH3B1 ALG13 ALOX5 ALOX5AP AMD1 ANAPC16 ANKRD36C ANP32E ANPEP ANXA1 ANXA2R ANXA4 AOAH AP1M1 AP1S2 AP2A1 AP2S1 AP5B1 APLP2 APOBEC3A APOBR APRT AQP3 AQP9 ARAP1 ARF4 ARHGAP15 ARHGAP27 ARHGEF40 ARID3A ARID5B ARL14EP ARL4A ARL4C ARL8A ARPC3 ARPC5 ARRB1 ARRB2 ASAH1 ASAP1 ASCC3 ASGR1 ATF3 ATF7IP2 ATG3 ATOSB ATP11A ATP13A3 ATP2B1 ATP5F1D ATP5IF1 ATP5MK ATP6V0B ATP6V0C ATP6V0D1 ATP6V1A ATP6V1B2 ATP6V1C1 ATP6V1F ATP8B2 ATRAID AZIN1 B4GALT1 BACH1 BASP1 BAZ1A BAZ2B BBLN BCAS2 BCL11A BCL11B BCL2 BCL2A1 BCL6 BCL7C BCL9L BDP1 BEST1 BHLHE40 BID BIN1 BLK BLVRA BLVRB BMAL1 BMP2K BNIP3L BOLA2B BOLA3 BORCS5 BRD1 BRD2 BRD9 BRI3 BST1 BTF3 BTG1 BTG3 BTK BUB3 BZW1 C12orf57 C12orf75 C15orf61 C16orf54 C19orf38 C19orf53 C1QBP C1orf162 C21orf91 C3AR1 C5AR1 C9orf72 C9orf78 CA5B CALHM6 CALM1 CALM3 CALML4 CAMK1 CAMK4 CAMKK2 CAMTA1 CAP1 CAPN12 CAPNS1 CARD16 CASK CASP1 CASP10 CASP4 CAT CBLB CCDC107 CCDC167 CCDC25 CCDC85B CCDC88A CCDC88B CCDC91 CCL3 CCL3L1 CCL4 CCL4L2 CCL5 CCNC CCND2 CCND3 CCNH CCNL1 CCR1 CCR6 CCRL2 CCSER2 CCT2 CCT4 CD14 CD160 CD163 CD2 CD247 CD27 CD28 CD300A CD300E CD300LF CD302 CD33 CD36 CD3D CD3E CD3G CD4 CD52 CD6 CD68 CD69 CD7 CD74 CD81 CD83 CD86 CD8A CD93 CD96 CD99 CDA CDC14A CDC37L1 CDC42EP2 CDC42SE2 CDK2AP2 CDKN1C CEBPB CEBPD CEBPZ CELF1 CEMIP2 CENPM CEP170 CERK CERT1 CFAP36 CFAP97 CFD CFLAR CFP CHMP4B CHMP5 CHP1 CHST15 CIITA CIMAP1B CIRBP CKAP4 CKS2 CLDND1 CLEC12A CLEC2D CLEC4A CLEC4E CLEC7A CLIC4 CLK4 CLN8 CLPP CMC1 CMC2 CMPK1 CNBP CNOT6L CNPY2 CNPY3 COLGALT1 COLQ COMMD6 COPB1 COPS4 CORO1C COTL1 COX4I1 COX7A2 COX7C COXFA4L3 CPEB4 CPPED1 CPQ CPVL CR1 CREB5 CREBBP CREM CRIP1 CSF1R CSF2RA CSF2RB CSF3R CSGALNACT2 CST3 CST7 CSTA CTBP2 CTNNA1 CTNNB1 CTSB CTSD CTSL CTSS CTSW CTSZ CUTA CUX1 CX3CR1 CXCL16 CXCL2 CXCL3 CXCL8 CXCR2 CXCR4 CXCR6 CYB5A CYB5D1 CYBA CYBB CYCS CYP1B1 CYRIA CYSLTR1 CYTH4 DAPK1 DAPP1 DARS1 DAZAP2 DBF4 DBNL DCP2 DDIT4 DDOST DDX18 DDX24 DDX39A DDX60L DEGS1 DENND3 DENND4B DENND5A DGCR6L DHX36 DIAPH2 DICER1 DIP2B DMXL2 DNAAF1 DNAJA1 DNAJB1 DNAJB9 DNAJC19 DNAJC2 DNAJC5 DOCK5 DOCK8 DOK3 DOT1L DPEP2 DPM3 DPP4 DPYD DPYSL2 DRAM1 DRC9 DTX3L DUSP11 DUSP16 DUSP2 DUSP22 DUSP5 DUSP6 DYNLT3 DYSF EAF1 EBP ECHDC2 EDF1 EEF1A1 EEF1B2 EEF1D EEF1G EEF2 EEIG1 EFHD2 EGR1 EGR3 EHBP1L1 EIF1 EIF1AX EIF2A EIF3D EIF3E EIF3F EIF3J EIF3K EIF4A1 EIF4A2 EIF4EBP1 EIF5A ELK3 EMB EMILIN2 EML4 ENTPD1 EOMES EP300 EPB41L3 EPC1 EPN1 EPSTI1 ERCC1 EREG ERN1 ETS1 ETS2 ETV6 EVI2A EVI2B EVI5 EVL EZR F11R FAM107B FAM110A FAM120A FAM162A FAM174C FAM177A1 FAM43A FAM91A1 FAR1 FAU FBXL16 FBXL5 FBXW5 FCER1G FCGR1A FCGR2A FCGR3A FCGR3B FCGRT FCN1 FDX1 FES FFAR2 FGD2 FGD4 FGFBP2 FGFR1OP2 FGL2 FGR FKBP11 FKBP15 FKBP1A FLII FLOT1 FLOT2 FLT3LG FNBP1 FNDC3B FNIP1 FNIP2 FOLR3 FOXP1 FPR1 FPR2 FRAT2 FRY FRYL FTH1 FTL FYB1 FYN G0S2 G3BP2 GAB2 GABARAP GADD45A GAPT GAS7 GASK1B GATA3 GBP1 GBP2 GCA GCC2 GCH1 GCHFR GFER GFPT1 GGA3 GIMAP1 GIMAP7 GK GLCCI1 GLMN GLT1D1 GLUL GM2A GMIP GNAI2 GNAQ GNB1 GNB4 GNG5 GNL1 GNL3 GNLY GNS GOLGA4 GOLGA8A GOLGA8B GOLGB1 GOLPH3 GOLT1B GORASP2 GPBAR1 GPCPD1 GPR171 GPR65 GPR84 GPRIN3 GPSM3 GRAP2 GRB2 GRINA GRK3 GRN GRPEL1 GSN GSTP1 GTF2A2 GTF2B GTF3A GTF3C1 GTPBP6 GUK1 GYPC GZMA GZMB GZMH GZMK GZMM H2AX H2AZ1 H3-3A H4C3 HACD4 HAVCR2 HCAR2 HCAR3 HCK HCLS1 HCST HES1 HES4 HHEX HIF1A HINT1 HIVEP1 HK3 HLA-DMA HLA-DMB HLA-DPA1 HLA-DPB1 HLA-DQA1 HLA-DQA2 HLA-DQB1 HLA-DRA HLA-DRB1 HLA-DRB5 HMGB1 HMGN1 HMOX1 HMOX2 HNMT HNRNPA0 HNRNPA1 HNRNPDL HNRNPF HNRNPH1 HNRNPH2 HNRNPUL1 HOOK3 HOPX HPGD HRH2 HSBP1 HSH2D HSP90AB1 HSPA1A HSPA5 HSPA6 HSPA8 HVCN1 ICAM1 ID1 IDS IER3 IFI16 IFI30 IFI35 IFI44L IFI6 IFIH1 IFIT1 IFIT2 IFIT3 IFITM2 IFITM3 IFNAR1 IFNGR2 IFT57 IGFBP7 IGSF6 IKZF2 IKZF3 IL10RB IL13RA1 IL17RA IL18 IL18R1 IL18RAP IL1A IL1B IL1RN IL23R IL27RA IL2RG IL32 IL4I1 IL6R IL7R ILF2 IMP4 INPP4B INPP5D INSIG1 INTS6 IPMK IQGAP1 IQSEC1 IRAK3 IRF7 IRF8 ISCA1 ISCU ISG15 ISOC1 ITGAM ITGAX ITGB2 ITK ITM2A ITPK1 ITPRID2 ITPRIPL2 IVNS1ABP JAK1 JAK2 JARID2 JMJD1C JUN JUND JUP KANSL2 KAT6B KCNE3 KCNJ2 KCTD12 KDM1B KDM7A KDSR KIAA0513 KIAA0930 KIF13A KIF1B KIF2A KIF5C KLF10 KLF2 KLF4 KLF7 KLHL2 KLRB1 KLRG1 KMT2A KMT2C KRT10 KRTCAP2 KTI12 KYNU LACTB LAIR1 LAMP2 LAMTOR1 LAMTOR4 LAPTM4A LAPTM5 LAT LAT2 LBH LCK LCP1 LCP2 LDHA LDHB LDLR LEF1 LENG8 LEPROTL1 LFNG LGALS1 LGALS2 LGALS9 LILRA1 LILRA2 LILRA5 LILRA6 LILRB1 LILRB2 LILRB3 LILRB4 LIME1 LIMK2 LITAF LMAN1 LMNA LMO2 LPCAT2 LPCAT4 LPXN LRP1 LRRC25 LRRFIP1 LRRFIP2 LRRK2 LSP1 LST1 LTA4H LTB LTBR LTC4S LTK LUZP1 LY6E LY86 LY9 LY96 LYAR LYL1 LYN LYPLA1 LYST LYZ MACROH2A1 MAF MAFB MAFG MAGOH MAML2 MAN2B1 MANBA MANF MAP2K3 MAP3K1 MAP3K11 MAP3K20 MAP3K3 MAP3K4 MAP3K8 MAP9 MAPK14 MARCKS MARCKSL1 MATK MAZ MBNL2 MBOAT7 MCL1 MCOLN1 MCTP1 MDFIC MEAF6 MED10 MED13L MED4 MEF2A MEF2C MEFV MEGF9 MEI1 MESD METTL5 MFSD1 MFSD12 MGAT4A MGAT5 MGST1 MGST3 MIB2 MICOS13 MICU1 MIF MLKL MLLT6 MNAT1 MNDA MOB1A MOSPD2 MOSPD3 MPC2 MPEG1 MPP1 MPRIP MPZL3 MRPL10 MRPL3 MRPL33 MRPS30 MS4A4A MS4A6A MS4A7 MSL3 MSN MSRB1 MSRB2 MT-ATP6 MT-ATP8 MT-CYB MT-ND4 MT-ND4L MT-ND6 MT1X MTF1 MTFP1 MTLN MTMR6 MTSS1 MVP MX1 MX2 MXD1 MYADM MYBL1 MYD88 MYL12A MYL6 MYO15B MYO1F MYO1G MYOF MZT2A MZT2B NAAA NACA NACC2 NADK NAE1 NAGA NAGK NAIP NAMPT NAP1L4 NAPA NAPRT NASP NBN NBPF14 NBPF19 NCALD NCF1 NCF2 NCF4 NCKAP1L NCOA1 NCOA3 NCOA4 NCOA7 NCOR2 NCR3 NDUFA5 NDUFB2 NDUFB8 NDUFB9 NDUFC2 NDUFS5 NEO1 NFAM1 NFATC2 NFE2 NFIA NFIL3 NFKBID NFKBIZ NGRN NIN NLRC3 NLRP3 NME2 NMI NMRK1 NMT2 NOAZFP NOP10 NOP53 NOP56 NOSIP NOTCH1 NOTCH2 NPC2 NPDC1 NPL NPM1 NR1D2 NR4A1 NR4A2 NRGN NSG1 NT5C2 NUCLEOLIN NUDT16 NUDT3 NUMB NUP214 NUTF2 NXF1 NXT1 OAS1 OAS2 OAS3 OASL OAZ1 OAZ2 OCIAD2 ODC1 ODF2L OFD1 OGFRL1 OLA1 OLR1 OPTN ORAI1 ORMDL1 OSBPL11 OSCAR OST4 OSTC OTUD1 OXLD1 OXNAD1 P2RX1 P2RX4 P2RX7 P2RY13 P2RY8 P4HTM PABPC1 PACSIN2 PAK1 PARP14 PARP4 PARP8 PARP9 PATJ PAXX PBX2 PBXIP1 PCED1B PCM1 PCSK1N PDCD4 PDCD5 PDCD7 PDE4D PDLIM5 PDLIM7 PEBP1 PECAM1 PELI1 PELI2 PFDN1 PGD PGLS PHACTR1 PHACTR2 PHC2 PHF1 PHIP PHLDA2 PIAS1 PICALM PIEZO1 PIK3AP1 PIK3R1 PILRA PIP4K2A PITHD1 PKN2 PLAAT4 PLAGL2 PLAUR PLBD1 PLCB1 PLCG2 PLEC PLEK PLEKHA5 PLEKHO2 PLIN3 PLSCR1 PLXDC2 PLXNB2 PLXNC1 PMAIP1 PMVK PNPLA6 PNRC1 POLE3 POLR1D POLR2C POLR2K POLR3GL POU2F2 PPA1 PPAN PPCDC PPCS PPDPF PPIA PPIB PPIF PPIG PPM1F PPP1R14B PPP1R9B PPP2R5C PPT1 PRAM1 PRCP PRDX2 PRKACA PRKCB PRKCD PRKCH PRMT2IP PRNP PROK2 PRR14L PRR5 PRR7 PSAP PSEN1 PSMA2 PSMD4 PSMD9 PSTPIP2 PTAFR PTBP3 PTCD3 PTEN PTGER4 PTGS2 PTMA PTMS PTPN12 PTPN18 PTPN22 PTPN4 PTPN6 PTPN7 PTPRC PTPRE PTPRJ PTX3 PYCARD PYGL QKI QPCT QSOX1 QTRT1 RAB10 RAB18 RAB24 RAB29 RAB31 RAB32 RAB3D RABGAP1L RABGEF1 RAC1 RACK1 RALB RALGAPA1 RALGPS2 RAN RANBP1 RAPGEF6 RARG RASGRP4 RASSF2 RASSF3 RASSF4 RBBP8 RBL2 RBM4 RBM47 RBM8A RBMX RBP7 RC3H1 RCAN3 RCOR1 REX1BD REXO2 RGCC RGS1 RGS16 RGS18 RHEB RHOB RHOF RHOG RHOH RHOQ RICTOR RIGI RILPL2 RIN2 RIN3 RIOK3 RIPK2 RNASE2 RNASE6 RNF125 RNF13 RNF130 RNF141 RNF144B RNF149 RNF168 RNF19A RNF19B RNF213 RNF24 RNF6 ROCK1 RORA RP2 RPL10 RPL10A RPL11 RPL12 RPL13 RPL14 RPL15 RPL17 RPL18 RPL18A RPL19 RPL21 RPL22 RPL22L1 RPL23A RPL24 RPL26 RPL27 RPL27A RPL28 RPL29 RPL3 RPL30 RPL31 RPL32 RPL34 RPL35 RPL35A RPL36 RPL36A RPL36AL RPL37 RPL37A RPL38 RPL39 RPL4 RPL41 RPL5 RPL6 RPL7A RPL8 RPL9 RPLP0 RPLP1 RPLP2 RPS10 RPS12 RPS13 RPS14 RPS15 RPS15A RPS16 RPS18 RPS19 RPS19BP1 RPS2 RPS20 RPS21 RPS23 RPS24 RPS25 RPS26 RPS27 RPS27A RPS28 RPS29 RPS3 RPS3A RPS4X RPS5 RPS6 RPS6KA3 RPS7 RPS8 RPS9 RPSA RRAS RRAS2 RRBP1 RRS1 RSAD2 RSBN1 RSL1D1 RSL24D1 RSRC1 RTN3 RTN4 RUBCN RUNX2 RUNX3 RWDD1 RXRA S100A11 S100A12 S100A4 S100A8 S100A9 SAMD3 SAMHD1 SAP18 SARAF SAT1 SATB1 SBDS SCARB2 SCIMP SCLT1 SCML4 SCO2 SCPEP1 SDCBP SDHA SEC11C SEC61B SEC61G SECTM1 SELENOF SELENOK SELENOM SELL SEMA4A SEPTIN1 SERBP1 SERINC1 SERINC5 SERPINA1 SERPINB1 SERPINB8 SERTAD1 SERTAD2 SESN1 SESTD1 SET SF3B5 SGK1 SGTB SH2B3 SH2D1A SH2D2A SH3BGRL SH3BP2 SHTN1 SIDT2 SIGIRR SIGLEC1 SIGLEC10 SIGLEC14 SIRPA SIRPB1 SIRPG SIT1 SKAP1 SKAP2 SKIC3 SKP1 SLAMF1 SLC11A1 SLC12A6 SLC15A3 SLC15A4 SLC24A4 SLC25A3 SLC25A37 SLC2A4RG SLC2A6 SLC31A2 SLC36A4 SLC38A1 SLC43A2 SLC43A3 SLC4A10 SLC6A6 SLC7A5 SLC7A6 SLC7A7 SLC8A1 SLFN12L SLMAP SMAD3 SMAD7 SMAP1 SMAP2 SMCHD1 SMDT1 SMS SNAP23 SNN SNRPB SNRPD2 SNRPF SNRPG SNRPN SNU13 SNX10 SNX18 SNX2 SNX27 SOAT1 SOCS1 SOD2 SORL1 SORT1 SOX4 SP110 SPAG9 SPCS2 SPCS3 SPECC1 SPG11 SPI1 SPINT2 SPNS3 SPOCK2 SPOPL SPRY1 SPSB3 SPTAN1 SPTLC2 SPTY2D1 SRA1 SRGAP2 SRGN SRI SRP14 SRSF10 SRSF2 SRSF6 SRSF7 SS18L2 SSBP1 SSH2 SSR2 SSR4 STAB1 STAT2 STAT4 STAT6 STEAP4 STIP1 STK17A STN1 STOM STOML2 STRAP STX10 STX11 STX7 STXBP2 SULF2 SULT1A1 SUPT3H SURF4 SVIP SWAP70 SYAP1 SYK SYNE2 SYNRG SYTL1 SYTL2 TAB2 TACC1 TALDO1 TASL TBC1D9 TBCA TBCC TBXAS1 TC2N TCF4 TCF7 TCF7L2 TCIRG1 TENT5A TENT5C TESC TET2 TET3 TFE3 TFEB TFEC TGFB1 TGFBI TGOLN2 TGS1 THEMIS THEMIS2 THUMPD1 TIMP2 TIPARP TJP2 TKT TLE1 TLE5 TLK1 TLN1 TLR1 TLR2 TLR4 TLR8 TM9SF2 TMA7 TMC6 TMC8 TMCO1 TMED10 TMED2 TMED9 TMEM120B TMEM126B TMEM127 TMEM14B TMEM154 TMEM167A TMEM170B TMEM176B TMEM238 TMEM243 TMEM258 TMEM263 TMEM35B TMEM88 TMIGD2 TMSB10 TMT1A TNF TNFAIP2 TNFAIP3 TNFAIP6 TNFRSF1A TNFRSF1B TNFRSF25 TNFSF10 TNFSF12 TNFSF13 TNFSF13B TNIK TNRC18 TOB1 TOM1 TOMM20 TOMM5 TOMM7 TPD52 TPM3 TPP1 TPT1 TRADD TRAF5 TRAM1 TRAPPC5 TRAPPC6A TRAT1 TREM1 TRIB1 TRIM22 TRIM25 TRIM38 TRIM8 TRIOBP TRMT10C TRMT112 TSC22D3 TSEN34 TSPAN14 TSPAN15 TSPO TSPYL1 TSPYL2 TSTD1 TTC39C TTYH3 TUBA4A TUBB2A TUBB4B TUG1 TULP4 TUT4 TUT7 TYMP TYROBP UAP1 UBA52 UBA6 UBB UBC UBE2D1 UBE2D2 UBE2R2 UBE2S UBE2Z UNC93B1 UPP1 UQCRC1 URI1 USP15 USP32 USP36 UXT VAMP3 VASP VCAN VCL VEGFB VMP1 VNN2 VPS13A VSIR WARS1 WAS WASHC4 WDFY3 WDR1 WDR11 WHRN WSB1 XAF1 XBP1 YBX3 YPEL5 YWHAQ ZAP70 ZBTB1 ZBTB16 ZBTB18 ZBTB24 ZBTB35 ZDBF2 ZDHHC20 ZDHHC7 ZEB2 ZFAND5 ZFHX3 ZFP36L1 ZFP36L2 ZFYVE16 ZMIZ1 ZNF106 ZNF331 ZNF385A ZNF428 ZNF467 ZNF516 ZNF644 ZNF652 ZNF831 ZNFX1 ZPR1 ZSWIM6 ZYX
Column: pnas.2221007120.sd02.xlsx-MAIT-Unnamed_0
Caption: Dataset S02 (XLSX)  Click here for additional data file

Genes (1214): ABCF1 ABHD5 ABRACL ACTG1 ADA2 ADAM8 ADAR ADCY4 ADD3 ADI1 ADRM1 AGFG1 AGTRAP AHR AIF1 AIMP1 AIP AKAP12 AKAP13 AKIRIN2 AKR1A1 ALKBH7 ALS2 ANAPC11 ANAPC16 ANKRD13A ANKRD44 ANKRD49 ANP32A ANP32B ANP32E ANXA2 ANXA5 AOAH AP1S2 AP3B1 APEX1 APLP2 APOBEC3G APRT ARAP2 AREG ARF5 ARF6 ARHGAP25 ARHGAP30 ARHGDIB ARID5A ARID5B ARIH1 ARL4A ARL4C ARL5B ARL6IP4 ARL8B ARLN ARPC1B ARPC3 ARPC5 ARPC5L ARRB2 ASAH1 ASAP1 ATG3 ATOX1 ATP10D ATP1A1 ATP5F1B ATP5F1D ATP5F1E ATP5IF1 ATP5MC1 ATP5MC2 ATP5MC3 ATP5ME ATP5MF ATP5MG ATP5MJ ATP5MK ATP5PB ATP5PD ATP5PF ATP5PO ATP6AP1 ATP6AP2 ATP6V0E1 ATP6V1F ATP8B4 ATRAID ATXN2L ATXN7 ATXN7L3B AURKAIP1 AZIN1 BACC1 BANF1 BAX BBLN BCL11B BCL2A1 BCL6 BCL7B BDP1 BID BIN1 BLOC1S1 BLVRB BNIP3L BORCS7 BRD7 BRI3 BRK1 BSG BST2 BTF3 BTG3 BTK BUD31 BZW1 C12orf57 C16orf54 C18orf32 C19orf38 C19orf53 C1QBP C1orf162 C9orf72 C9orf78 CACNG8 CALHM6 CALM2 CALM3 CALR CAPN12 CAPNS1 CAPZA1 CARD16 CARD8 CASP1 CAST CBL CCDC12 CCDC69 CCDC85B CCDC88C CCL4 CCM2 CCND2 CCNH CCNI CCNK CCNL1 CCR3 CCSER2 CCT3 CCT4 CCT6A CCT7 CCT8 CD2 CD200R1 CD247 CD37 CD3D CD3G CD4 CD44 CD48 CD52 CD55 CD68 CD7 CD74 CD81 CD83 CD9 CD99 CDC26 CDC42 CDC42EP3 CDK13 CDKN1A CDKN2D CDV3 CEBPD CEBPZ CELF2 CFDP1 CFL1 CFP CGGBP1 CHCHD10 CHCHD2 CHCHD5 CHLSN CHMP2A CHMP4B CHMP5 CHORDC1 CHURC1 CIAO2B CIB1 CIRBP CIRSR CKLF CLC CLEC2B CLEC7A CLIC1 CLINT1 CLK1 CLNS1A CLTA CLTB CMC2 CMPK1 CMTM6 CNBP CNDP2 CNR2 COMMD6 COMT COPE COPS2 COPS9 COPZ1 CORO1A CORO1B COTL1 COX14 COX16 COX19 COX4I1 COX5A COX5B COX6A1 COX6B1 COX6C COX7A2 COX7A2L COX7B COX7C COX8A COXFA4 CPNE3 CPPED1 CPQ CR1 CRIP1 CRTAP CSF2RB CSF3R CSGALNACT2 CSNK1D CSNK1G2 CSNK2B CST3 CSTA CSTB CTDNEP1 CTSC CTSH CTSS CTSZ CUTA CWF19L2 CYBA CYBB CYC1 DAD1 DBI DDHD1 DDT DDX18 DDX24 DDX3X DDX46 DDX5 DEK DGUOK DHRS7 DMXL2 DNAJC1 DNAJC15 DNAJC21 DNAJC8 DNASE1 DNMT1 DOCK2 DPM3 DPP7 DPYD DSTN DUSP1 DUSP2 DUT DYNC1I2 DYNLL1 DYNLT1 EAPP ECH1 ECHDC1 EDF1 EEF1A1 EEF1B2 EEF1D EEF1G EEF2 EEF2K EFHD2 EHBP1L1 EID1 EIF1 EIF1AX EIF1B EIF2S3 EIF3A EIF3E EIF3F EIF3G EIF3H EIF3J EIF3K EIF3L EIF4E2 EIF5B EIF6 ELF2 ELK3 ELOB EMB EMC7 EMP3 ENO1 ENPP3 ERP29 ETF1 ETFB ETS2 EVI2A EVL EZR FAAP20 FAM107B FAM110A FAM133B FAM32A FAM89B FAR1 FAU FBL FBXO33 FCER1A FCER1G FCGR2A FDX1 FGL2 FIBP FIS1 FKBP1A FKBP5 FPR1 FRG1 FTL FUNDC2 FXYD5 FYB1 FYN FYTTD1 GAB3 GABARAP GADD45B GAPDH GAS7 GATA2 GCA GCH1 GCNT4 GCSAML GDI2 GDPD5 GHITM GIMAP1 GIMAP4 GIMAP7 GLIPR1 GLIPR2 GLRX GMFG GNAI2 GNB2 GNG5 GNS GOLGB1 GPS2 GPSM3 GPX4 GRAMD1A GRN GSPT1 GSTK1 GSTO1 GSTP1 GTF2A2 GTF2B GTF3A GUK1 GYPC H1-10 H1-3 H3-3A H4C3 HADHA HADHB HBP1 HCK HCST HDC HDGF HELZ2 HIF1A HIGD2A HINT1 HIPK3 HLA-C HLA-DMA HLA-DPA1 HLA-DPB1 HLA-DQB1 HLA-DRA HLA-DRB1 HLA-DRB5 HLA-E HLA-F HMGA1 HMGN1 HMGN2 HMGN3 HNRNPA0 HNRNPA1 HNRNPA2B1 HNRNPAB HNRNPD HNRNPDL HNRNPF HNRNPH1 HNRNPK HNRNPM HNRNPR HRH4 HSBP1 HSD17B10 HSH2D HSP90AA1 HSP90AB1 HSP90B1 IAH1 ICAM3 IDH2 IDS IER3 IER3IP1 IER5 IFI16 IFI27L2 IFI30 IFIT2 IFITM1 IFITM2 IFNAR1 IGBP1 IGF2R IGSF6 IK IKZF2 IL2RG IL32 IL3RA IL7R ILF2 ILF3 INPP5A INSIG1 IQGAP2 IRF1 IRF2 ISG20 ITGA2B ITGA4 ITGA5 ITGAL ITGB1 ITGB2 ITGB8 IVNS1ABP JAML JMJD1C JPT1 JTB JUN JUNB JUND KBTBD2 KCNE1 KCTD12 KDELR1 KGD4 KHDRBS1 KLF10 KLF4 KLF5 KMT2C KRT10 KRTCAP2 LAMP2 LAMTOR1 LAMTOR2 LAMTOR4 LAMTOR5 LARP1 LARP7 LARS1 LBH LCK LCP1 LDHA LDHB LEPROTL1 LGALS1 LGALS3 LILRA5 LILRB1 LILRB2 LILRB3 LIME1 LIN7A LITAF LMAN2 LMBRD2 LMNA LRP1 LSM12 LSM5 LSM6 LSM7 LTA4H LTAP1 LTB LY6E LYAR LYSMD2 LYST MACROH2A1 MAF MAF1 MAFB MALT1 MAML2 MAP3K3 MAPK14 MARCKS MAZ MBD2 MBOAT2 MCUB MDFIC MDH2 MEAF6 MED10 MED13L MEF2C MEGF9 METTL26 MFNG MGAT1 MGST3 MICOS10 MICOS13 MID1IP1 MIEN1 MIF MILR1 MMD MOB3A MPEG1 MRPL11 MRPL14 MRPL23 MRPL33 MRPL34 MRPL41 MRPL51 MRPL52 MRPL54 MRPL57 MRPS15 MRPS18C MRPS21 MRPS24 MRPS34 MS4A2 MS4A3 MS4A7 MSL3 MT-CO1 MT-ND1 MT-ND2 MT-ND4L MT2A MTDH MTIF3 MTLN MTSS1 MTURN MYADM MYCBP2 MYDGF MYL12A MYL12B MZT2B NAA10 NAA38 NAAA NACA NAGK NAP1L1 NARS1 NBN NCBP2 NCF2 NCOA4 NCOR2 NDFIP1 NDUFA1 NDUFA10 NDUFA11 NDUFA12 NDUFA13 NDUFA2 NDUFA3 NDUFA5 NDUFA6 NDUFA7 NDUFAB1 NDUFAF3 NDUFB1 NDUFB10 NDUFB11 NDUFB2 NDUFB3 NDUFB4 NDUFB5 NDUFB7 NDUFB8 NDUFB9 NDUFC1 NDUFC2 NDUFS4 NDUFS5 NDUFS7 NDUFS8 NDUFV2 NDUFV3 NECAP2 NEDD8 NFATC2IP NFKB1 NFKBID NHP2 NICOL1 NINJ1 NLK NME2 NME3 NMT1 NMT2 NOL7 NOP10 NOP53 NPM1 NR3C1 NR4A1 NR4A2 NRBF2 NSA2 NUCB1 NUCKS1 NUCLEOLIN NUP214 NUP50 NUP58 NUTF2 NXT1 OCIAD1 ODF2L OGA OGFR ORMDL1 OSBPL1A OTULIN OXA1L P4HB PABPC4 PAG1 PAIP2 PAK1 PARK7 PARVG PAXX PBXIP1 PCBP1 PCSK7 PDAP1 PDCD2 PDCD5 PDCD6 PDE4B PDIA3 PDIA6 PDLIM5 PDXK PEBP1 PECAM1 PET100 PFDN1 PFDN2 PFDN5 PFN1 PGAM1 PGLS PHB1 PHB2 PHF20 PHPT1 PIK3AP1 PIK3IP1 PILRA PIM3 PKN1 PLAAT4 PLAC8 PLEK PLEKHB2 PLEKHO1 PLK3 PLP2 PLXNC1 PNKD PNN PNPLA6 PNRC1 POLD4 POLE3 POLE4 POLR1D POLR1H POLR2I POLR2J POLR2K POLR2L POMP POU2F2 PPDPF PPIA PPIB PPP1CA PPP1CB PPP1CC PPP1R11 PPP1R18 PPP3CA PPP3R1 PRAM1 PRDX1 PRDX2 PRDX6 PRELID1 PRKACA PRKACB PRKCSH PRKDC PRMT2IP PRP4K PRR13 PSAP PSENEN PSMA1 PSMA2 PSMA4 PSMA5 PSMA7 PSMB10 PSMB2 PSMB3 PSMB6 PSMB7 PSMB8 PSMB9 PSMC1 PSMC5 PSMD7 PSMD8 PSMD9 PSME1 PSME2 PSTPIP1 PTGER4 PTGES3 PTMA PTPN1 PTPN2 PTPRC PTPRJ PTRHD1 PYCARD PYURF RAB10 RAB2A RAB5C RAB5IF RABAC1 RAC1 RAC2 RACK1 RAD23A RAD23B RALBP1 RAN RANBP1 RANBP2 RARA RASGEF1B RASGRP2 RASGRP3 RASSF3 RBCK1 RBIS RBM17 RBM25 RBM3 RBMX RBX1 RCAN3 REEP5 RERE RESF1 REX1BD RFLNB RGCC RGS10 RGS19 RHOA RHOF RICTOR RILPL2 RNASEH2B RNASEK RNF13 RNF130 RNF145 RNF166 RNF7 RNPS1 ROMO1 RPL10 RPL10A RPL11 RPL12 RPL13 RPL13A RPL14 RPL15 RPL17 RPL18 RPL18A RPL19 RPL21 RPL22 RPL22L1 RPL23 RPL23A RPL24 RPL26 RPL27 RPL27A RPL28 RPL29 RPL3 RPL30 RPL31 RPL32 RPL34 RPL35 RPL35A RPL36 RPL36A RPL36AL RPL37 RPL37A RPL38 RPL39 RPL4 RPL41 RPL5 RPL6 RPL7 RPL7A RPL8 RPL9 RPLP0 RPLP1 RPLP2 RPS10 RPS11 RPS12 RPS13 RPS14 RPS15 RPS15A RPS16 RPS17 RPS18 RPS19 RPS2 RPS20 RPS21 RPS23 RPS24 RPS25 RPS26 RPS27 RPS27A RPS27L RPS28 RPS29 RPS3 RPS3A RPS4X RPS5 RPS6 RPS7 RPS8 RPS9 RPSA RSL1D1 RSL24D1 RSRP1 RTF1 RTF2 RUNX1 RUNX3 RWDD1 S100A10 S100A11 S100A12 S100A4 S100A6 S1PR4 SAMHD1 SAP18 SARAF SASH3 SAT1 SCAMP2 SCO2 SCP2 SDHAF2 SEC11A SEC11C SEC22B SEC61G SEC62 SELENOF SELENOH SEMA3C SEMA7A SEPTIN9 SERBP1 SERINC1 SERP1 SERPINA1 SERPINB1 SERPINB6 SERPINB9 SET SETX SF3B2 SF3B5 SF3B6 SGK1 SH3BGRL3 SH3BP2 SHISA5 SIGIRR SIVA1 SKAP1 SKP1 SLC11A1 SLC15A3 SLC25A3 SLC25A37 SLC25A5 SLC25A6 SLC38A1 SLC45A3 SLC7A7 SLIRP SLU7 SMAD5 SMAP1 SMAP2 SMARCC1 SMDT1 SMIM26 SMIM7 SMS SMU1 SNF8 SNRPB SNRPB2 SNRPD1 SNRPD2 SNRPD3 SNRPE SNRPF SNRPG SNRPN SNU13 SNW1 SNX17 SNX3 SNX6 SOCS2 SOCS3 SOD1 SORL1 SPAG7 SPCS1 SPCS2 SPCS3 SPN SPOCK2 SPTY2D1 SQOR SRGAP3 SRP14 SRP19 SRP72 SRPK2 SRRM1 SRSF10 SRSF11 SRSF7 SSB SSNA1 SSR4 ST13 STARD4 STRAP STUB1 STXBP2 SUCLG1 SUMO1 SUMO2 SUMO3 SUPT16H SUPT4H1 SURF1 SYF2 SYK SYNCRIP SYNE2 SZRD1 TAF10 TAF15 TAFA2 TALDO1 TAX1BP1 TBCA TCEA1 TCIRG1 TERF2IP THEMIS2 TIAL1 TIMM13 TIMM17B TIMM8B TIMP2 TKT TLE5 TLK1 TMA7 TMBIM4 TMBIM6 TMED10 TMED9 TMEM123 TMEM14B TMEM14C TMEM243 TMEM256 TMEM258 TMEM35B TMEM59 TMOD3 TMPO TMSB10 TMSB4X TMX4 TNF TNFAIP2 TNFAIP3 TNFAIP8 TNFRSF14 TNFRSF1B TNFSF10 TNFSF13B TOMM20 TOMM22 TOMM6 TOMM7 TOP1 TP53INP1 TPR TPT1 TRA2B TRABD TRADD TRAM1 TRAPPC1 TRAPPC2L TRAPPC5 TREM1 TRIM22 TRIR TRMT112 TRPM6 TSC22D3 TSLIG1 TSPAN14 TSPO TTC1 TTC3 TTC39C TTLL7 TUBA1B TUBB TUBB4B TXN TXN2 TXNDC17 TXNL1 TXNL4A TYROBP U2SURP UBA1 UBA52 UBAC2 UBALD2 UBE2A UBE2D1 UBE2D2 UBE2G2 UBE2J1 UBE2L3 UBE2L6 UBE2V1 UBL5 UCP2 UFC1 UPP1 UQCR10 UQCR11 UQCRB UQCRC1 UQCRFS1 UQCRQ URI1 USP10 USP15 USP16 USP49 UXT VAMP5 VAMP8 VAPA VDAC2 VDAC3 VIM VMA21 VMP1 VPS4B WAS WASHC4 XBP1 XRCC5 XRCC6 XRN2 YBX1 YBX3 YWHAB YWHAQ YWHAZ YY1 ZBED11 ZC3H15 ZDHHC20 ZMAT2 ZNF106 ZNF200 ZNF217 ZNF706 ZNHIT1 ZYX
Column: pnas.2221007120.sd02.xlsx-Basophils-Unnamed_0
Caption: Dataset S02 (XLSX)  Click here for additional data file

Paper: PMC10293805 (part 8 of 24)
